Paper: PMC4797325
Source: Rummagene, which extracts columns of genes from supplementary tables. Genes are given as human symbols even where the study used another organism, and not in the table's order.

Column: 12711_2016_200_MOESM1_ESM.xlsx-Table_S3-KEGG_Abbreviation
Genes (129): ACVR2B, ADCY1, ADCY2, ADRB2, AGRN, AMH, APC, AVP, B3GALT1, B3GNT4, BAMBI, BRD2, BTK, C3AR1, CACNA2D4, CACNB4, CALCA, CAMK2B, CCK, CCL28, CCL3, CCND2, CCR4, CCR7, CD2, CD28, CD34, CD3D, CD8B, CHRNA9, CLCN2, CPA1, CPA2, CPB2, CSNK1E, CTNNB1, CXCL9, DAXX, DLG1, DMBT1, DNMBP, EDN1, EIF2B4, EIF2B5, EIF5, ENPP7, ESAM, FCER1G, FUT9, FYN, FZD6, GHRL, GLA, GNAS, GNG12, GOT1, GP1BB, GPC4, GRIA2, GRIA3, GRIK3, GRIK5, GRIN1, GRIN2C, GZMA, HBEGF, HRH3, HTR2A, IL10RB, IL2RB, IL7R, ILK, ITGA8, ITGAV, ITGB7, ITPR2, ITPR3, JAK2, JUND, KISS1R, LAMA4, LCK, LCP2, LHCGR, LTB4R, MGAM, MOS, MTNR1A, NCAM1, NECTIN1, NF2, NFKBIA, NPPC, P2RY14, P2RY2, PAIP1, PAK5, PARD3, PDGFRA, PIAS4, PREX1, PRF1, PYY, RAF1, RYR3, SCTR, SLC26A6, SMAD4, SMPD4, SPI1, SQSTM1, SSTR1, ST3GAL3, ST3GAL4, STAT3, STAT5B, SYK, TCF7L1, TPCN2, TRAF2, TRPC1, TRPV1, VAV1, VCAM1, WNT11, WNT2, XYLT2, ZAP70, ZYX

Column: 12711_2016_200_MOESM1_ESM.xlsx-Table_S4-Name
Genes (49): ADCY2, AGRN, APC, B3GALT1, B3GNT4, BAMBI, CALCA, CAMK2B, CCL19, CCL3, CDH1, CLCN2, CREBBP, CTNNB1, CXCL9, DNMBP, EIF3E, EIF5, FUT9, FYN, GALT, GPT, ITPR2, LTBR, MAP2K4, MGAM, NFKBIA, NR4A1, NTRK2, PAK5, PARD3, PDGFRA, PPP1R12A, PREX1, PRF1, RAB8A, RPL22, RPL6, RPL7, SKP1, SLC12A2, SLC26A6, SMAD4, ST3GAL3, TNFRSF11B, TNFSF14, TPCN2, TRPC1, VAV1
